Paper: PMC8268589 (part 1 of 2)
Source: Rummagene, which extracts columns of genes from supplementary tables. Genes are given as human symbols even where the study used another organism, and not in the table's order.

Column: 12885_2021_8520_MOESM3_ESM.xlsx-degree_9_DESeq2_102-Unnamed_1
Caption: build a PPI network (Fig. 4A). The PPI network diagram was exported to Cytoscape (**3**)  Additional file 3: Supplement Table 3. Parameter values of the common differentially expressed genes
Genes (79): ADH4, AFP, AKR1B10, APOF, AURKA, CCL23, CETP, CLEC4M, COL15A1, COL2A1, CXCL12, CXCL14, CYP17A1, CYP1A2, CYP2C8, CYP4A11, DCN, DLK1, DUSP9, ECM1, EGR1, ESR1, FBP1, FCN2, FCN3, FOS, FOSB, GHR, GMNN, GNAZ, GPC3, GYS2, HAMP, HAO2, HSD17B13, IGF2BP2, IGF2BP3, IL1RAP, IL1RN, LCN2, LIFR, LYVE1, MARCO, MDK, MT1F, MT1G, MT1M, MT1X, MUC13, NAT2, NNMT, NPY1R, NQO1, NR4A3, NUSAP1, PCK1, PDZK1IP1, PHLDA1, PTTG1, RCAN1, REG1A, REG3A, ROBO1, RRM2, S100P, SLC22A1, SOCS2, SOCS3, SPARCL1, SPINK1, SPP1, STAB2, SULT1C2, THBS4, TOP2A, UBE2C, UBE2T, VIPR1, ZFP36

Column: 12885_2021_8520_MOESM1_ESM.xlsx-diffLab-Unnamed_1
Caption: |logFC| > 2. This summed 790 genes, which were screened for further investigation (Fig. **1**)  Additional file 1: Supplement Table 1. The differentially expressed genes of GSE25097
Genes (780): A1BG, A2M, AADAC, ABAT, ABCA8, ABCB4, ABHD2, ABLIM3, ABRACL, ACAA1, ACAD11, ACADSB, ACADVL, ACAT1, ACO1, ACOT12, ACOX1, ACSL1, ACSL4, ACSL5, ACSM1, ACSM5, ACY1, ADAMTS1, ADAMTS4, ADAR, ADGRG6, ADH1A, ADH4, ADH6, ADI1, ADIPOR1, ADK, ADM, AEBP1, AFM, AFP, AGTR1, AGXT, AGXT2, AHCY, AHNAK, AHSG, AIF1, AIG1, AKAP12, AKAP7, AKR1B10, AKR1C4, AKR7A3, AKT2, ALAS1, ALB, ALDH1L1, ALDH8A1, ALDOB, ALDOC, AMBP, AMDHD1, ANGPTL3, ANGPTL4, ANKRD37, ANXA10, AOX1, APCS, APH1A, APOA1, APOA5, APOC3, APOC4, APOF, APOL1, APOL6, APOM, AQP3, AQP9, ARG1, ARL4C, ARPC1A, ARRDC3, AS3MT, ASGR1, ASGR2, ASPH, ASS1, ATF3, ATOX1, ATP2A2, AUP1, AURKA, AXL, AZGP1, BASP1, BCAP31, BCHE, BCO2, BDH1, BHLHE40, BHMT, BLNK, BSG, C17orf58, C1QB, C1QC, C1QTNF3, C1R, C1RL, C1S, C1orf162, C4BPA, C5, C6, C6orf62, C7, C8A, C8B, C9, CA2, CANX, CAPNS1, CASC3, CASP4, CAT, CCDC3, CCL2, CCL20, CCL21, CCL23, CCN1, CCNI, CCT3, CCT5, CD14, CD163, CD302, CD4, CD5L, CD69, CD81, CDC25B, CDC37L1, CDH1, CDHR2, CDO1, CEBPA, CEBPD, CERS2, CETP, CFB, CFH, CFI, CHD1L, CHI3L1, CLEC1B, CLEC4M, CLIC1, CLRN3, CLTC, CLTRN, CMBL, CNDP1, CNP, COL15A1, COL1A1, COL2A1, COL4A1, COLEC11, COMT, COQ8A, COX6B1, COX6C, CP, CPB2, CPN1, CPN2, CPS1, CPT2, CRHBP, CRISPLD2, CRP, CS, CSNK2B, CST3, CTH, CTNNA1, CTNNB1, CTSB, CTSL, CTSO, CUTA, CXCL12, CXCL14, CXCL2, CXCR4, CYB5A, CYP17A1, CYP1A2, CYP2C8, CYP2E1, CYP2J2, CYP3A4, CYP4A11, CYP4F2, CYP4V2, CYP7A1, CYP8B1, DAP, DAP3, DAZAP1, DCN, DCXR, DECR1, DEPDC7, DEPP1, DHCR24, DHRS1, DLC1, DLG5, DLK1, DMGDH, DNAJB1, DNAJB11, DNALI1, DNASE1L3, DNMT3A, DPT, DPYS, DUSP1, DUSP23, DUSP3, DUSP5, DUSP6, DUSP9, DUT, DYNLL1, EBP, ECHDC2, ECM1, EDNRB, EGR1, EHHADH, EIF3H, EIF3K, EIF5, ELOVL2, ELOVL5, ENG, ENO1, ENO3, ENPP2, ENSA, ENTREP3, EPAS1, EPB41L4B, EPHX1, EPHX2, ERBB3, ERLIN1, ERRFI1, ESR1, ESYT1, ETFA, ETFDH, ETNPPL, ETS2, F11, F11R, F12, F2, F3, F9, FABP1, FADS1, FAH, FAM13A, FAM168B, FAM180A, FAT1, FBLN5, FBP1, FCER1G, FCGRT, FCN2, FCN3, FDPS, FERMT2, FETUB, FGA, FGB, FGD2, FGG, FGGY, FGL1, FGL2, FMO3, FOS, FOSB, FOXO1, FTCD, FXN, FXYD1, FYN, G0S2, GABARAPL1, GADD45A, GADD45G, GATD3, GATM, GBA3, GC, GCDH, GCH1, GCKR, GDA, GGH, GHR, GIMAP5, GK, GLRX, GLS2, GLUD1, GLUL, GLYAT, GLYATL1, GM2A, GMNN, GNAZ, GNE, GNMT, GNPAT, GNPNAT1, GOT1, GPAM, GPC3, GPI, GPR88, GPT2, GPX2, GREM2, GRHPR, GSN, GSTZ1, GYS2, H1-0, H1-2, H2BC12, H2BC21, HABP2, HADHB, HAL, HAMP, HAO1, HAO2, HAUS4, HCFC1, HCLS1, HERPUD1, HGD, HGFAC, HIGD1A, HLA-A, HLA-DRA, HMGCL, HMGCS1, HMGCS2, HMOX1, HNRNPA1L2, HNRNPU, HOGA1, HPD, HPS5, HPX, HRG, HS3ST3B1, HSD11B1, HSD17B13, HSD17B2, HSD17B6, ID1, ID2, IFITM1, IGF1, IGF2BP2, IGF2BP3, IGFBP1, IGFBP4, IL1R1, IL1RAP, IL1RN, IL6ST, ILF2, ILF3, ILRUN, INMT, INTS8, IRAK1, IRF2BP2, IRF8, ITGA5, ITGA6, ITGA9, ITIH1, ITIH4, ITPK1, IVD, JUN, KCTD6, KHDC4, KHSRP, KIAA0232, KLF6, KLHL2, KLKB1, KMO, KNTC1, KRTCAP2, LAP3, LARP1, LASP1, LBP, LCN2, LEAP2, LECT2, LEPR, LGALS4, LGTN, LIFR, LIPC, LMAN2, LPGAT1, LRG1, LRRC1, LSM2, LSS, LST1, LTBP1, LUM, LY6E, LYRM1, LYVE1, MAFF, MAN1C1, MARCO, MASP1, MASP2, MAT1A, MAT2A, MAZ, MBL2, MBNL2, MBNL3, MCL1, MCM4, MDK, MFAP4, MFSD2A, MGMT, MGST1, MLEC, MPC1, MPEG1, MRO, MRPL24, MRPL52, MRPS6, MS4A6A, MSRA, MT1A, MT1F, MT1G, MT1M, MT1X, MTCH1, MTHFD1, MTMR4, MTSS1, MUC13, MYADM, MYC, MYH9, MYL6, N4BP2L1, NADK2, NAT2, NAXE, NCOA7, NDRG1, NDRG2, NDUFA1, NDUFS6, NELFE, NFIL3, NFKBIZ, NFYC, NNMT, NPY1R, NQO1, NR2F6, NR4A3, NRBP2, NUB1, NUPR1, NUSAP1, OAT, OCIAD2, OIT3, ONECUT2, OPTN, OTC, PA2G4, PABPC1, PAGE4, PAH, PANK1, PBLD, PCBD1, PCK1, PCK2, PCNA, PCOLCE2, PDCD5, PDGFA, PDGFRA, PDIA4, PDK4, PDZK1IP1, PEMT, PFKFB3, PGM1, PHGDH, PHLDA1, PHPT1, PHYH, PIGC, PIGR, PIPOX, PLA1A, PLA2G2A, PLAAT3, PLAC8, PLG, PLIN1, PLIN2, PLPP3, PLSCR4, PMVK, PODXL, PON1, PON2, PPARGC1A, PPP1R1A, PPP2CB, PPP2R5A, PRCP, PRELP, PRICKLE4, PRKAB2, PRKAR2A, PRNP, PROC, PROS1, PROZ, PRRC2C, PSMB4, PSMC2, PSMC4, PSMD2, PTGIS, PTGR1, PTK2, PTP4A1, PTPRA, PTS, PTTG1, PUF60, PXMP2, PYGO2, PZP, QDPR, QSOX1, RAB5IF, RAP2A, RASSF4, RBCK1, RBM3, RBMS1, RBP1, RBP4, RBP5, RBP7, RCAN1, RCL1, RDH16, RDH5, REG1A, REG3A, RELN, REPIN1, RETREG1, RETSAT, RFC4, RFX5, RGL1, RGN, RGS5, RHOA, RHOB, RIDA, RNASE4, RND3, RNF213, ROBO1, RPL13A, RPL18, RPL31, RPL35, RPL37A, RPL38, RPL6, RPL8, RPN2, RPS10, RPS16, RPS17, RPS18, RPS19, RPS20, RPS3, RPS5, RPS7, RRAGD, RRM2, S100A10, S100A8, S100P, SAA4, SACK1H, SARAF, SAT1, SAT2, SCAMP3, SCD, SCNM1, SDC1, SDHB, SDS, SEC62, SEPHS2, SERPINA10, SERPINA3, SERPINA5, SERPINA6, SERPINA7, SERPINB9, SERPINC1, SERPINF2, SERPING1, SFXN1, SGK1, SHC1, SIGIRR, SLC10A1, SLC13A5, SLC17A2, SLC1A2, SLC22A1, SLC22A10, SLC25A15, SLC25A18, SLC25A47, SLC27A2, SLC27A5, SLC2A3, SLC35D1, SLC38A2, SLC38A4, SLC39A14, SLC4A2, SLC7A2, SLCO1B1, SLCO1B3, SMG7, SMYD3, SOCS2, SOCS3, SORBS1, SORL1, SPAG5, SPARCL1, SPINK1, SPON2, SPP1, SPP2, SQLE, SQSTM1, SRGN, SRPX, SRXN1, SSR2, ST3GAL6, STAB2, STC1, STEAP3, STEAP4, STOM, SULT1C2, SULT2A1, SUMF2, TALDO1, TARBP1, TAT, TBC1D5, TBX15, TBXA2R, TCIM, TCL1B, TDO2, TF, TFR2, TGFB3, TGM2, THBD, THBS1, THBS4, TIMP1, TIMP2, TKT, TLE1, TMCO1, TMEM106C, TMEM14A, TMEM45A, TMEM45B, TMEM97, TMT1B, TOMM20, TOMM40L, TOP2A, TOR3A, TP53INP1, TPD52L1, TPI1, TPM3, TRIB1, TRIM22, TSC22D1, TSPAN13, TUBB2A, TULP4, TXN, TXNRD1, UBA52, UBE2C, UBE2Q1, UBE2T, UCK2, UGP2, UGT2B10, UGT2B7, UGT3A1, USO1, VAT1, VIL1, VIPR1, VNN1, VPS28, VSIG4, WNK3, WSB2, XDH, XPO1, XYLT2, YBX3, YTHDF1, YWHAZ, YY1, YY1AP1, ZC3H11A, ZFP36, ZGPAT

Column: 12885_2021_8520_MOESM2_ESM.xlsx-diffLab_qudiaowuxiaoshuju-Unnamed_1
Caption: The GSE**2**  Additional file 2: Supplement Table 2. TCGA the differentially expressed genes
Genes (1701): AADAT, ABCA12, ABCB5, ABCC8, ACAN, ACKR5, ACP4, ACSL4, ACSM3, ACTL8, ACTN2, ADAM11, ADAM12, ADAM23, ADAMTS13, ADAMTS16, ADAMTS18, ADAMTS19, ADAMTS20, ADCY8, ADGRB2, ADGRE1, ADGRF1, ADGRF4, ADGRG7, ADH4, ADIG, ADIPOQ, ADM2, ADRA1A, ADRA1D, ADRA2B, ADRA2C, AFF2, AFP, AGR2, AHNAK2, AIRE, AKAP14, AKR1B10, AKR1B15, ALDH3A1, ALDH3B2, ALOX15B, ALPG, ALPI, ALPK3, ALX1, ALX3, ALX4, AMBN, AMH, AMHR2, AMPD1, ANGPTL6, ANKFN1, ANKRD30A, ANKRD33, ANKRD34B, ANKRD34C, ANKRD55, ANKRD65, ANKRD7, ANKS1B, ANLN, ANO2, ANO4, AP1M2, APELA, APLN, APLP1, APOA4, APOF, AQP10, AQP5, AQP6, AQP8, ARFGEF3, ARHGAP11A, ARHGAP40, ARHGDIG, ARHGEF39, ARID3A, ARX, ASB11, ASB15, ASB16, ASCL5, ASF1B, ASIC1, ASIC4, ASPG, ASPHD1, ASPM, ASPNAT, ATCAY, ATP1A2, ATP4A, ATP6V0D2, ATP8A2, AURKA, AURKB, AVPR1A, AXDND1, B3GALT1, B4GALNT1, B4GALNT2, B4GALNT4, BAIAP2L2, BANF2, BARX1, BCAN, BCAS1, BCO2, BDKRB1, BECN2, BEST4, BEX2, BFSP2, BHLHA9, BICDL1, BIRC5, BIRC7, BLM, BMP10, BMP5, BMP7, BMPER, BNIP5, BPIFA1, BPIFA2, BPIFB1, BPIFB2, BPIFB4, BPIFB6, BRDT, BRINP3, BRS3, BRSK2, BSND, BTNL3, BTNL8, BUB1, BUB1B, C12orf56, C12orf75, C14orf180, C19orf33, C19orf67, C19orf81, C1QL1, C1QL4, C1QTNF3, C20orf144, C20orf204, C21orf58, C4orf54, C5orf34, C5orf46, C5orf58, C9, C9orf57, CA10, CA12, CA4, CA7, CA8, CA9, CABYR, CACNA1B, CACNA1E, CACNA1G, CACNA1I, CACNA1S, CACNA2D3, CACNB4, CACNG1, CACNG4, CADPS, CAGE1, CALCA, CALN1, CALY, CAMK2N2, CAMKV, CAP2, CAPN11, CAPN13, CAPN8, CAPN9, CARD18, CASKIN1, CBX2, CBY2, CCBE1, CCDC13, CCDC170, CCDC185, CCDC187, CCDC197, CCDC28B, CCDC78, CCKBR, CCL23, CCL25, CCL26, CCNA2, CCNB1, CCNB2, CCNE1, CCNE2, CCNF, CCNO, CCR3, CD109, CD177, CD34, CD5L, CDC20, CDC20B, CDC25A, CDC25C, CDC45, CDC6, CDC7, CDCA2, CDCA3, CDCA5, CDCA7, CDCA8, CDH10, CDH12, CDH13, CDH16, CDH17, CDH18, CDH22, CDH24, CDH7, CDH8, CDH9, CDK1, CDK5R2, CDKN2A, CDKN2C, CDKN3, CDT1, CEACAM20, CEACAM7, CEL, CELA3A, CELA3B, CELF3, CELSR3, CEMIP, CEND1, CENPA, CENPE, CENPF, CENPI, CENPK, CENPL, CENPM, CENPU, CENPW, CEP55, CERS1, CETP, CFAP107, CFAP144, CFAP61, CFP, CHAF1B, CHD9NB, CHGA, CHGB, CHODL, CHP2, CHRM2, CHRNA1, CHRNA3, CHRNB2, CHRND, CHST5, CHST6, CIB3, CIP2A, CKAP2L, CKB, CKMT1A, CKMT1B, CKMT2, CLCN1, CLCNKA, CLDN18, CLDN19, CLEC1B, CLEC2L, CLEC4G, CLEC4M, CLPS, CLPSL2, CLSPN, CLTRN, CLVS1, CLVS2, CMKLR2, CNDP1, CNGB3, CNNM1, CNR1, CNTNAP4, CNTNAP5, COCH, COL11A1, COL15A1, COL22A1, COL24A1, COL25A1, COL2A1, COL4A6, COL6A6, COL7A1, COL9A1, COLEC10, COLEC12, COMP, CORIN, COX4I2, COX6B2, COX7B2, COXFA4L2, COXFA4L3, CPA1, CPA2, CPA5, CPA6, CPEB3, CPED1, CPLX2, CPNE7, CPXM1, CR1, CRABP1, CREB3L1, CREG2, CRHBP, CRIP3, CRIPTO, CRIPTO3, CRISP2, CRLF1, CRLF2, CRYBA2, CRYBG2, CSAG1, CSAG2, CSF3, CSMD1, CSMD2, CSMD3, CSN2, CSPG4, CSPG5, CSRNP1, CST1, CST2, CST4, CST5, CSTL1, CT45A1, CT45A10, CT47B1, CT55, CT83, CTAG2, CTHRC1, CTNNA2, CTNNA3, CTNND2, CTRB1, CTRB2, CTRC, CTSE, CTSK, CTSV, CTXN1, CUZD1, CWH43, CXCL12, CXCL14, CXCL17, CXCL5, CXCR1, CXCR2, CYP17A1, CYP19A1, CYP1A2, CYP24A1, CYP26A1, CYP2B6, CYP2C19, CYP2C8, CYP2W1, CYP39A1, CYP4A11, CYP4A22, CYP4F8, DACH1, DACH2, DAND5, DAPL1, DBH, DCAF4L1, DCAF4L2, DCAF8L1, DCAF8L2, DCC, DCN, DCST1, DCST2, DCX, DDIT4L, DDN, DDX4, DDX53, DEFB132, DEPDC1, DEPDC1B, DGKI, DGKK, DHRS7C, DIAPH3, DIO2, DIPK2B, DIRAS1, DIRAS3, DISP3, DKK1, DKK4, DLGAP5, DLK1, DLL3, DLX1, DLX2, DLX3, DLX4, DLX5, DLX6, DMBT1, DMBX1, DMC1, DMRT2, DMRTB1, DNAH12, DNAH3, DNAH8, DNAJC5G, DNAJC6, DNASE1L2, DNASE1L3, DNER, DNTT, DOCK3, DPEP1, DPF1, DPYSL5, DQX1, DRC1, DRC10, DRD4, DRGX, DRP2, DSCAM, DSCC1, DTL, DUOX1, DUOX2, DUOXA2, DUSP9, DYDC1, DYDC2, DYNC1I1, DYNLT5, E2F1, E2F2, E2F7, E2F8, EBF1, EBF2, EBF3, ECEL1, ECM1, ECT2, EDARADD, EDIL3, EDN3, EEF1A2, EFHC2, EFNA3, EGF, EGFL6, EGR1, EGR2, EGR3, EHD3, ELAVL2, ELFN2, ELOVL3, EME1, EMX1, EN1, EN2, ENPP6, ENTHD1, ENTPD3, EPCIP, EPHA10, EPHA2, EPHA5, EPHB1, EPHB2, EPHX4, EPPK1, EPS8L3, ERC2, ERCC6L, ERFE, ERFL, ERICH4, ERP27, ERVFRD-1, ERVMER34-1, ERVV-2, ESM1, ESR1, ESYT3, ETV4, EVPL, EVX1, EXO1, EXTL1, EYA1, EZH2, EZHIP, F2RL3, FABP4, FABP6, FABP7, FAM111B, FAM133A, FAM163B, FAM171A2, FAM178B, FAM180A, FAM24B, FAM3B, FAM81A, FAM9A, FAM9C, FANCB, FANCD2, FANCI, FAP, FATE1, FBN3, FBP1, FBXL16, FBXO43, FBXW10, FBXW10B, FCAR, FCN2, FCN3, FDCSP, FER1L5, FER1L6, FERMT1, FEZF1, FGF17, FGF19, FGF23, FGF3, FGF4, FHAD1, FIBCD1, FITM1, FLNC, FLVCR1, FMN2, FMO1, FOLR1, FOS, FOSB, FOXD1, FOXD2, FOXF2, FOXH1, FOXJ1, FOXL2, FOXM1, FOXN4, FOXS1, FPR2, FREM2, FRMPD2, FRRS1L, FSTL4, FSTL5, FTHL17, FUT2, FXYD3, FZD10, FZD9, G6PD, GABBR2, GABRA2, GABRA3, GABRB1, GABRD, GABRE, GABRG2, GABRQ, GABRR1, GABRR3, GAD1, GAGE1, GAGE2A, GAL, GAL3ST1, GALNT5, GAP43, GAREM2, GAST, GBA3, GBX2, GCG, GCM1, GCNT3, GDAP1L1, GDF10, GDF2, GDF5, GFAP, GFY, GHR, GHRHR, GINS1, GIP, GJA10, GJA3, GJB6, GJC1, GLB1L3, GLDN, GLP1R, GLP2R, GLYATL1, GMCL2, GMNN, GNAO1, GNAZ, GNG4, GNGT1, GP2, GPC2, GPC3, GPM6A, GPR119, GPR158, GPR19, GPR35, GPRC6A, GPRIN1, GRIA2, GRIK2, GRIK4, GRIN1, GRIN2A, GRIN2B, GRM4, GRM5, GRP, GRPR, GSC, GSDMC, GSTZ1, GTSE1, GTSF1, GUCA2A, GUCY2C, GUCY2D, GXYLT2, GYS2, H1-5, H1-7, H2AC11, H2AC13, H2AC16, H2AC17, H2AC25, H2BC13, H2BC26, H2BC7, H2BC8, H2BC9, H3C12, H3C4, H3C8, H4C5, H4C8, HAGHL, HAMP, HAO2, HAPLN1, HASPIN, HAVCR1, HBB, HBE1, HCAR1, HCN2, HDGFL1, HELLS, HEPACAM2, HES2, HGF, HHATL, HHIP, HHIPL2, HIGD1B, HJURP, HMGA2, HMGCLL1, HMMR, HMX2, HMX3, HNRNPCL3, HOXA10, HOXA11, HOXA13, HOXA3, HOXA6, HOXA7, HOXA9, HOXB13, HOXB8, HOXB9, HOXC10, HOXC11, HOXC13, HOXC4, HOXC5, HOXC6, HOXC8, HOXC9, HOXD1, HOXD10, HOXD11, HOXD13, HOXD3, HOXD4, HOXD8, HOXD9, HPDL, HPSE2, HRCT1, HRK, HS3ST4, HS3ST5, HS6ST2, HSD17B13, HSF2BP, HSPB3, HTR1B, HTR1D, HTR1F, HTR2C, HTR3A, HTR3B, IBSP, ICAM5, IFITM5, IGDCC3, IGDCC4, IGF2BP1, IGF2BP2, IGF2BP3, IGFALS, IGFL2, IGFN1, IGSF1, IGSF3, IL11, IL17B, IL17D, IL1RAP, IL1RAPL2, IL1RN, IL31RA, IL33R, IL40, ILDR2, INAVA, INHA, INMT, INPP5J, INS-IGF2, INSL6, INSM1, INSRR, IQGAP3, IRX3, IRX6, ISL2, ISM2, ISX, ITIH5, ITLN1, ITPKA, KASH5, KBTBD11, KBTBD12, KCNC1, KCNC2, KCNE5, KCNF1, KCNG3, KCNH2, KCNH4, KCNH5, KCNH6, KCNJ6, KCNJ9, KCNK12, KCNK9, KCNN1, KCNN2, KCNQ3, KCNU1, KCP, KCTD8, KDM8, KEL, KHDC1L, KIAA0319, KIF11, KIF14, KIF15, KIF18A, KIF18B, KIF19, KIF1A, KIF20A, KIF23, KIF2C, KIF4A, KIF5A, KIFC1, KIRREL2, KISS1R, KLHDC8A, KLHL30, KLHL34, KLHL38, KLK1, KLK13, KLK15, KLK2, KLK3, KLK4, KLK6, KPNA7, KREMEN2, KRT12, KRT20, KRT81, KRT85, KRT86, KRTAP5-1, KRTAP5-5, KRTAP5-7, LAMA3, LAMB4, LAMP5, LBX1, LCAT, LCN2, LCNL1, LDLRAD1, LEF1, LENEP, LEP, LGALS14, LGI1, LGI3, LHFPL3, LHFPL4, LHX1, LHX3, LHX4, LIFR, LILRA5, LIN28A, LIN28B, LINGO1, LIX1, LKAAEAR1, LMO1, LOC102725191, LOXHD1, LPA, LPAR3, LPAR4, LPL, LRAT, LRFN2, LRRC1, LRRC19, LRRC26, LRRC38, LRRC52, LRRC55, LRRN3, LRRN4CL, LTO1, LUZP2, LUZP4, LVRN, LY6H, LY6K, LYG2, LYPD1, LYPD8, LYVE1, LYZ, MAD2L1, MAEL, MAFA, MAG, MAGEA1, MAGEA10, MAGEA11, MAGEA12, MAGEA3, MAGEA4, MAGEA6, MAGEA8, MAGEB1, MAGEB16, MAGEB17, MAGEB2, MAGEB6, MAGEC1, MAGEC2, MAGEC3, MAMSTR, MAP7D2, MAPK12, MAPK8IP2, MAPT, MARCHF4, MARCO, MATN3, MCCD1, MCF2L2, MCIDAS, MCM10, MCM2, MCOLN3, MDFI, MDGA1, MDGA2, MDK, MELK, MEP1A, MEPE, MESP2, MFSD2A, MGAM2, MGAT4C, MIOX, MISP, MKI67, MKRN3, MMP1, MMP10, MMP11, MMP12, MMP13, MMP9, MND1, MNS1, MNX1, MOGAT2, MPZ, MRAP2, MRLN, MRO, MROH2B, MS4A10, MSC, MSH4, MSH5, MSI1, MSMB, MSX1, MT1E, MT1F, MT1G, MT1H, MT1HL1, MT1M, MT1X, MT2A, MT3, MTFR2, MTNR1B, MUC12, MUC13, MUC15, MUC5AC, MUC5B, MUCL1, MXD3, MYADML2, MYBL2, MYBPC1, MYBPC2, MYBPHL, MYCN, MYEF2, MYH1, MYH13, MYH7B, MYMK, MYMX, MYO18B, MYO1A, MYOM2, NAA11, NAALADL1, NALF2, NANOS1, NAT16, NAT2, NAV3, NCAPG, NCAPH, NDC80, NDST3, NDST4, NEB, NEFL, NEFM, NEIL3, NEK2, NELL1, NETO1, NETO2, NHLH2, NKAIN2, NKAIN4, NKD1, NKPD1, NKX1-2, NKX2-2, NKX2-5, NKX3-2, NLGN1, NLRP4, NMB, NMNAT2, NNMT, NOTCH3, NOTUM, NOX4, NPFFR2, NPHS1, NPTX1, NPTX2, NPY1R, NQO1, NR0B1, NR4A1, NR4A3, NRCAM, NRG2, NRSN1, NRXN1, NT5DC2, NTF3, NTM, NTMT2, NTS, NUDT10, NUDT11, NUF2, NUSAP1, NWD2, NXF3, NXPH4, OCA2, ODAM, OIP5, OIT3, OLFM3, OLFM4, OLFML2A, OLFML2B, OLIG3, ONECUT3, OPN4, OPRPN, OR13A1, OR1F1, OR2B6, OR2H1, OR51B5, OR51E1, OR51E2, OR56A3, OR7C1, OR8G5, ORC1, ORC6, OSR2, OTOG, OTOP3, OTX1, P2RX2, P2RY12, P2RY4, PACSIN1, PADI3, PADI4, PAEP, PAGE1, PAGE2, PAGE2B, PAGE4, PAGE5, PAK3, PANX3, PARPBP, PAX3, PBK, PCARE, PCDHA1, PCDHA2, PCDHB2, PCDHB8, PCDHGA1, PCK1, PCLAF, PCP4, PCSK1, PCSK1N, PCSK2, PDE1C, PDIA2, PDZK1IP1, PDZRN4, PEG10, PGC, PGLYRP1, PHACTR3, PHEX, PHLDA1, PI15, PIF1, PIMREG, PIP, PITPNM3, PITX1, PITX2, PKD1L2, PKMYT1, PLA2G1B, PLA2G4F, PLAC8, PLCH2, PLEKHG4, PLEKHG4B, PLEKHS1, PLK1, PLK4, PLK5, PLPP2, PLPPR4, PLVAP, PLXDC1, PMEL, PMFBP1, PNCK, PNLIPRP2, PNMA3, PNMA5, PNMA6F, PNMT, PODXL2, POLQ, POPDC3, POU2AF2, POU2AF3, POU3F2, POU3F4, PPEF1, PPFIA4, PPP1R14C, PPP1R14D, PPP1R1B, PPP2R2C, PPP4R3C, PRAC2, PRAME, PRAMEF11, PRAMEF15, PRAMEF4, PRAMEF7, PRAMEF8, PRAMEF9, PRC1, PRDM7, PRDM9, PRND, PROK1, PROK2, PROKR1, PRR11, PRR20G, PRR36, PRRG3, PRRX1, PRRX2, PRSS1, PRSS2, PRSS21, PRSS56, PSAPL1, PSCA, PSMA8, PTF1A, PTGDS, PTGES, PTGFR, PTGS2, PTH1R, PTH2R, PTK7, PTP4A3, PTPRN, PTTG1, PVALB, PVALEF, PXDNL, PYCR1, PYDC1, PZP, QRFPR, RAB3B, RACGAP1, RAD51, RAD51AP1, RAD54L, RANBP3L, RASD2, RASGEF1A, RASGRF1, RASL12, RBFOX1, RBM24, RBP2, RBPJL, RCAN1, RCOR2, RD3L, RDH8, RDM1, REC114, RECQL4, REEP2, REG1A, REG1B, REG3A, REG3G, RET, RETNLB, RETREG1, RFPL1, RFPL4B, RFX6, RFX8, RGS20, RGS9BP, RGSL1, RHBDL3, RHBG, RHO, RHOV, RHOXF2, RHOXF2B, RIBC2, RIMS2, RIPOR3, RIPPLY2, RLN3, RND3, RNF151, RNF157, RNF17, RNF183, RNF224, RNFT2, ROBO1, ROS1, RPL10L, RPRM, RPRML, RRM2, RTBDN, RTKN2, RTL1, RUMY2, RUMY3, RUMY4, RXFP4, RYR2, S100A1, S100A12, S100P, SAA2, SAA2-SAA4, SACK1D, SAGE1, SAPCD1, SAPCD2, SAXO5, SBK3, SBSPON, SCG2, SCG3, SCGB1A1, SCGB1D2, SCGB2A1, SCGB3A1, SCGN, SCN1A, SCN4A, SCN5A, SCNN1G, SCRT1, SCUBE2, SCX, SEMA5B, SEPTIN14, SEPTIN3, SERPINB11, SERPINB4, SERPINE1, SERPINI2, SEZ6, SEZ6L2, SFN, SFRP1, SFRP4, SGCG, SGO1, SGO2, SH2D4B, SH3GL3, SHCBP1, SHISA2, SHISA8, SHOX2, SI, SIGLEC11, SIGLEC7, SIM1, SIX1, SIX2, SIX3, SIX4, SKA1, SKA3, SLC10A4, SLC12A1, SLC17A8, SLC22A1, SLC22A10, SLC22A11, SLC22A12, SLC22A31, SLC22A6, SLC22A8, SLC25A47, SLC26A3, SLC26A6, SLC26A9, SLC2A5, SLC30A2, SLC30A3, SLC30A8, SLC34A3, SLC38A8, SLC44A5, SLC46A2, SLC4A11, SLC4A3, SLC5A11, SLC5A5, SLC6A11, SLC6A14, SLC6A15, SLC6A17, SLC6A18, SLC6A2, SLC6A3, SLC6A7, SLC6A8, SLC6A9, SLC7A10, SLC7A11, SLC7A14, SLC9A3, SLCO1C1, SLCO6A1, SLITRK1, SLITRK3, SLITRK6, SLN, SMC1B, SMIM22, SMIM31, SMIM32, SMIM43, SMIM45, SMKR1, SMPX, SNAP91, SNCG, SOCS2, SOCS3, SOHLH1, SOHLH2, SORCS3, SOSTDC1, SOX1, SOX11, SOX2, SOX21, SP5, SP6, SP8, SPAG6, SPARCL1, SPATA21, SPATA31C2, SPATA31D1, SPATC1L, SPC24, SPC25, SPDEF, SPHK1, SPINK1, SPINK4, SPINK5, SPMIP1, SPMIP9, SPOCD1, SPOCK1, SPP1, SPSB4, SPTA1, SRARP, SRRM3, SRRM4, SST, SSTR3, SSTR5, SSUH2, SSX1, SSX2B, SSX3, SSX5, ST6GAL2, ST6GALNAC5, ST8SIA6, STAB2, STAC2, STAR, STARD6, STC2, STEAP1B, STIL, STMN1, STMND1, STRA6, STRA8, STRC, STRIP2, STRIT1, STXBP5L, SULT1C2, SULT1C3, SULT4A1, SUN3, SVOPL, SYN3, SYNGR4, SYT10, SYT14, SYT2, SYT3, SYT5, SYT8, SYT9, TAC3, TACC3, TACR1, TAFA4, TAGLN3, TAL2, TBX20, TBX4, TCF15, TCF19, TCF24, TCIM, TDRD5, TECRL, TEDC2, TEDDM1, TERT, TESC, TESMIN, TEX11, TEX19, TEX22, TEX26, TFDP3, TGIF2LX, TGM3, TGM4, THBS4, THY1, TICRR, TIGD3, TIMD4, TINAG, TK1, TKTL1, TLCD3B, TLDC2, TLX1, TLX2, TM4SF19, TM4SF20, TMC2, TMC5, TMC7, TMEM132A, TMEM132B, TMEM145, TMEM150B, TMEM151A, TMEM151B, TMEM163, TMEM178B, TMEM26, TMEM266, TMEM278, TMEM52B, TMEM61, TMEM72, TMPRSS15, TMSB15A, TNFRSF19, TNFRSF4, TNNC1, TNNI2, TNNI3, TNNT1, TNNT2, TNNT3, TNP1, TOP2A, TP73, TPBGL, TPPP2, TPTE, TPX2, TRAIP, TRAM1L1, TREML4, TRIM16, TRIM17, TRIM31, TRIM45, TRIM50, TRIM54, TRIM7, TRIM71, TRIM72, TRIP13, TROAP, TRPC6, TRPM5, TSLP, TSPAN5, TSPO2, TSPY2, TTC29, TTC36, TTC39A, TTK, TUBA3C, TUBAL3, TUBB3, TUBB4A, TYR, TYRP1, UBD, UBE2C, UBE2T, UBE2U, UBL4B, UCHL1, UCN2, UGT1A10, UGT1A7, UGT2B11, UGT8, UHRF1, UNC13A, UNC5A, UNC5D, UPK1A, UPK3A, UROC1, USH1C, USH1G, UTS2R, VASH2, VAX1, VAX2, VCX, VCX3A, VCX3B, VEGFD, VGF, VIPR1, VSIG1, VSIG10L, VSX1, VWA5B2, WDR62, WDR76, WDR87, WIF1, WNK4, WNT3A, WNT6, XAGE5, XIRP2, XKR3, XRCC2, ZBBX, ZBED2, ZFP36, ZFR2, ZIC2, ZIC4, ZIC5, ZIM2, ZNF208, ZNF280A, ZNF296, ZNF300, ZNF385D, ZNF492, ZNF534, ZNF541, ZNF556, ZNF560, ZNF648, ZNF676, ZNF679, ZNF681, ZNF695, ZNF716, ZNF723, ZNF728, ZNF729, ZNF730, ZNF735, ZNF98, ZNF99, ZP1, ZPBP, ZPLD1, ZWINT
